Paper: PMC9125431
Gene lists read by software from the paper's tables and supplementary files (Rummagene). Names were converted to human gene symbols, whatever the organism studied; row order is not kept.

Column: OMCL2022-3861380.nxml--Unnamed_0
Caption: using the 2-ΔΔCt method. The primer sequences (Sangon Biotech, Shanghai, China) are listed in **Table 2**  Primer sequenceβ-ActinSubstance PCalcitonin gene-related peptide (CGRP)CDKN1AUHRF1PCNAKi67SOCS3S100A9DCNLEPRCTSWBCL2A1
Genes (9): BCL2A1, CDKN1A, CTSW, DCN, LEPR, PCNA, S100A9, SOCS3, UHRF1
